Paper: PMC10327220 (part 4 of 11)
Gene lists read by software from the paper's tables and supplementary files (Rummagene). Names were converted to human gene symbols, whatever the organism studied; row order is not kept.

Column: media-2.xlsx-Table_S2-LumB
Caption: in each subtype. Complete lists of genes and their frequencies are provided in the **Supplementary Table S1**
Genes (1572): CKMT1A, NEK9, IGFBP3, TTN, HNF4A, LIF, NPY2R, CSNK1E, FRZB, ADRB1, PENK, LBP, F13B, CRHBP, KRT6B, CAMK1D, RBM17, SOST, KCNC2, OLFML3, MAP2K6, ABCB11, ADH5, HSPB3, PPARA, AOC3, CORT, MAOB, STS, SERPING1, DEFA4, CREB1, SLC25A6, CHRM4, ELF5, PFKM, AKT3, PAGE4, MYF6, TRIB3, PF4V1, IL9, MAP3K7, TAC1, CTTN, FSHR, SORCS3, KCNH3, IGSF1, PRKAG1, GTF2F1, GATM, ACTA2, LEP, CSNK1A1, CDX2, XCR1, PRKACB, OMP, SPMAP2, PAK4, PKN1, SELP, PPP1CC, GNRHR, GSTA2, ASMT, MAGEA9, APOC3, SNUPN, CITED4, HDAC4, PLCB4, CCDC85B, GPRIN2, ATP6V0A4, AR, RSPO1, KIT, PXK, CYP17A1, PAK6, MAGEA12, CSNK1G2, PDK4, VPS39, EIF1AY, EGR3, RORB, HBE1, TRPV4, NPPA, TIMP1, TPM1, CCR4, CXCL9, VIPR1, RIOK2, WNT8A, LALBA, PADI4, HNF1A, MS4A1, PDE6H, MYF5, WNT9B, ZBTB9, RASD1, CSNK2A1, NHLH1, EXOC4, IL22, CYP3A7, TSSK1B, HTR2C, CCR3, BCAN, CENPB, MC3R, ANKRD2, PIK3C2G, MAP4K2, CER1, OR7A5, GATA1, AQP2, MEF2A, IDO1, PKLR, PTK2, NT5C1A, MMP2, DGKB, CREBBP, MMP7, SLC2A2, EDNRB, CCL21, SCTR, FZD1, WNK1, MDFIC, GSTA1, MTNR1B, PDE1C, GHR, TSC22D3, TP53RK, GGT1, NUCLEOLIN, BMX, UGT1A4, UCHL5, SYK, SOCS3, CAP1, MAPK11, PDPK1, ATP2A1, HAND2, APP, ADRA1B, CGA, DAPK2, TACR2, ACKR3, SP1, XCL1, PF4, ZAP70, CYP7A1, GRIN2B, MSX1, PIK3R1, PKD2, BHLHE41, NPW, TCF12, NPFF, CALCB, ACTA1, NGB, DYRK3, AKR1B10, PICK1, TPM2, DEFA5, AMPD1, FABP1, CSN3, FGF23, F2, SERPINA4, TSLP, PRKCA, UGT1A5, IGFBP5, TGFBR2, CAV1, UCP2, CXCR6, PDIK1L, USP25, PPP1CB, PRMT3, CCR5, UCN3, VRK3, NPY5R, C7, AAK1, TWIST1, PRLH, BMP2, MYL11, GRIA4, PI3, NRXN1, AVP, ESRRA, ITGAM, MYL7, SLC4A1, DGAT2, AGXT, ADIPOQ, UGT2A3, TGFBI, CARM1, TRH, POLR2A, NPY4R, OLFM3, MC5R, TRAF1, GDNF, TBXA2R, RAD21, APOC2, EEF2K, RETN, FCN2, YWHAQ, RGS14, P2RY14, FOS, GLP1R, EGF, CPE, RDH11, BEX1, PRKCD, ADIPOR1, C3, HBA2, HCK, TSSK6, NOC2L, POU5F1, RHAG, ZHX1, WIF1, LMO1, CXCR4, UGT2B7, NUDT3, NMUR1, FOXA1, GNA11, KAT2B, UCP1, LPA, VIP, GYPE, WNT2B, GOT2, TEAD1, CYP3A4, ARRB2, LBX1, NPR1, CSN2, UGT1A6, IL15, GPR55, ETNK1, SLN, C4BPA, TMSB4Y, SRPK1, DDR1, ATF4, ATP2A2, CXCR1, FLNA, TGFB2, NOG, NDRG1, RXRG, FGFBP1, MYLK, PIP5K1B, ZFY, LEF1, PPP3R2, CA4, EIF4H, CCKBR, SHH, HBB, TOLLIP, ROCK2, TNIK, PLK2, BRD3, PMCH, TAAR1, LPAR3, FOXA3, HTR6, FLNC, CPB2, GABRB2, CLIC1, HAND1, S100A8, INPPL1, NOTCH2, FBLN1, CDC42, ACTG1, KCNJ1, NTSR2, ID2, CNTF, MAP2K3, LDB3, MAPKAPK5, MAP2K5, ALX1, RPS6KB1, CCL19, CYP2E1, LDHD, TYK2, PTHLH, HIRIP3, AQP4, SPTB, CD163, MC4R, ADCY5, EPB42, WNT9A, NMU, ZSCAN1, HEMK1, PPP1R3A, SGK2, GABRA2, LIPF, TLR3, RIPK2, NEB, CALCA, DRD5, ADORA1, IL6, STK40, ADCK1, EP300, INHBB, PLEKHA5, MYL2, NPSR1, NPBWR2, FLT1, HDAC8, ACTN3, FPR2, TNNT3, AUH, INPP1, MGST1, MYOZ1, LCK, CTRC, NTHL1, SSTR4, GNG2, SPTAN1, CDK4, HSD17B8, MET, DCLK2, TLN1, MYL3, PPP4R4, VIM, PAH, AURKC, STK38, HTR2A, MATK, GABRB3, KCNA7, UTY, KCNG2, GABRG2, TYRO3, OLIG3, FASLG, FGA, LRP6, LPCAT2, PTPN1, CXCL3, FCER2, CACNG3, TBP, S100B, CRH, CYP2A6, TNNT1, OBSCN, MC2R, CXCL12, PEX5, COPS7A, IL6ST, FN1, CYP2C19, GRIN3A, SCG3, PAX5, AKT1, ZSCAN20, ZNF597, ACE2, NOTCH1, APOA4, PDGFRB, SYNJ1, XRCC6, TNK2, CFD, NR5A1, NGF, ORM1, SFRP5, ADHFE1, NGFR, KCNS1, SERPINB13, MAP2K2, RPS6KA4, FASTK, MAP3K5, CDKL3, NPPC, STK36, CCR2, NR0B2, HTR2B, CLU, KLHL13, OPRM1, SEMG2, LGALS3, MTOR, RGS4, PTGDR, SDC2, CYP2A7, ITGAV, LHCGR, CTNNA1, FPR3, UGT1A10, MED14, PNLIP, WNT1, MYPN, BLVRB, PER1, PLA2G2F, RAF1, GAMT, PLA2G7, DYSF, MCHR1, SYT4, HMGCR, WNT3A, UCP3, FZD7, PTEN, SPINK9, NR2E1, GNAL, CDH2, BDKRB1, OXT, PRKACA, KHDRBS2, MED30, LTA, MED20, MAOA, HBA1, ALOX15B, MYBPC3, FGF4, WNT16, SELE, FBN1, PKD1, CXCL2, CD79A, TNNI1, NPFFR2, CTNNB1, ADRA1A, MDFI, EPHA3, CYSLTR2, DCT, DSC1, SLCO1B1, FGF9, KCNA1, NFKB1, GPD1, ZBTB16, ROCK1, CRP, OLIG2, APOA1, INS-IGF2, TRIM29, MED29, HSD3B2, ITIH2, CCL25, ADH7, CYP19A1, CCL28, PPP4C, RXFP4, PNMT, EIF4B, PIM2, CYP4A11, ALDOB, ADH1B, WNT11, SPEG, BAAT, G6PC1, ADH6, CDC42BPA, KCNA10, UBE2I, ODC1, AGRP, MOS, PTGER4, DDC, ARHGAP32, LPGAT1, QRFPR, FGFR1, CNR1, CSNK2B, SST, SERPIND1, CDK5R1, MARK3, CXCR3, CHD9, ANKRD1, SCYL3, CCR9, TAT, GSTO2, DSC2, MAPK3, ZNF410, PLCG2, P2RY12, GRB2, GRP, TLE1, PON3, RPS4Y1, PNOC, PLCB1, CXCL13, NEK8, CSRP3, FYN, FEV, GRIP1, CXCR5, MSTN, RPH3A, MMP3, MAPK10, UGT2B4, VGLL2, ADCYAP1R1, GSS, HADHB, FGF19, SCT, ADCY8, CYP26C1, IL4, GSTM3, SOX8, CYP11A1, IGSF10, BMPR1B, PSMA8, ACVR1, KLK3, TACR1, HCRTR2, AGTR2, CNOT6, KCNJ6, UGT1A9, ENO1, MAP3K13, CCL24, AQP5, COL1A2, ATP6AP2, FGF10, RFC1, PPP1R12A, KRT15, ADRA2A, ADRB3, FGF2, NOL7, CCND1, FPR1, CCR7, PAK2, MED21, PKN3, LPAR2, CHKA, SCYL2, ALDH1A1, PTK2B, ITPKA, FZD9, RAMP3, SNW1, PREP, NRAP, MAST1, FBP2, FGR, ACTN1, LIPG, GLRX3, PLA2G2D, PCSK2, FGG, ADH4, TYR, BMP2K, FRK, TF, WNT6, TRIM23, ANGPTL4, CCL14, HIF3A, BDNF, PON1, CCL26, ACTN2, FASN, CYP2C18, CRIM1, PDGFRA, HTR7, RORA, OPN4, KCNA5, GRIN1, HTR4, NR3C1, HRH3, GHSR, NAT2, UGT2B15, NID1, CBLC, CACNG2, PACRG, MTNR1A, UGDH, HTR1B, TMEM212, GPRC6A, CDK5R2, NFKB2, DLG4, GSK3B, NPB, GAST, JPH2, UCN, MYC, UGT2A1, TSG101, SPARC, AK2, CDK3, CYP2C9, ALX4, APOB, CKMT2, CDH13, TGFBR1, ALOX12B, SPRY2, NPR3, TRHR, HSD17B2, UBE2U, LIPC, CCR6, GNG12, PLG, UBAC1, UGT2B10, GNAT3, CIDEB, UTS2, PLCB3, RPS6KA5, UGT1A3, ZIC4, CES5A, BMPR1A, YES1, MCHR2, BRD4, DEFA6, OR7C1, UTS2B, GSG1, PDK3, SGK1, NMUR2, SRGN, PPBP, P2RY2, SRF, CR2, PLA2G3, MAPK1, PTH1R, PRKCE, PDE2A, PRKCG, EREG, EDN1, HSD3B1, BMP4, CLK1, IPMK, ADORA2B, DCN, DSG1, ITGB6, DLG2, RGS6, POMC, SSTR5, OPRK1, MBNL3, ADRA2C, KCNQ5, PRKAA1, RPS6KA2, CYP1A2, PRKACG, F3, ZBTB33, TFG, WNT5B, HTR1E, FOSL1, LCMT1, PPP1R12C, COMMD3, SLC10A1, ECD, TNFSF11, BRD2, SSTR1, ADH1A, CCND3, WNT7B, MYL1, IL1B, INPP5B, SERPINC1, TP53, GSTM5, C5, GNRH2, DGKZ, PRMT6, ACOT12, NPS, KLK5, ELSPBP1, CALM1, TNNC2, HRH4, ACACB, EEF1A1, KCNJ3, ITPR2, MYLK2, SSBP4, MXD1, CYP3A43, EPHA7, HMGN3, BARX1, DKK1, GNA15, TNFRSF1A, PDE9A, TPH2, CGB7, LTB4R, FFAR1, NCAM1, MKNK2, XDH, HPR, SAA2, REST, PLA2G12B, CSF2, DUSP1, ULK3, KISS1R, MMRN1, RGS18, INSR, ALB, CKM, DPT, ALDH7A1, CALM3, KCNV2, NOS3, ST7, SPINK1, C9, EFNB3, GRB14, ASCL3, FGF8, ARF6, PTGER2, CDK6, CYP11B1, AMD1, IGF1, SERPINF2, MYOZ2, TYRP1, EPOR, DLST, DRD2, MAK, SLC35D2, CACNA1S, CXCR2, ADAM12, IL12B, NR5A2, HTR1F, RPS6KA1, LCMT2, RB1, HBEGF, STK10, NUP62, ADCK2, UBD, ADRA1D, CSN1S1, SERPINA5, PTGDR2, TMOD1, RET, ITGA7, TNNC1, PRKAG3, RXFP3, HSD11B1, LTF, LYN, APOA5, CHGB, PRB3, CARTPT, ALDOC, PLA2G4A, RIF1, SFRP1, NPY1R, GSTA5, GATA5, MAPRE1, ADCY7, PRMT2, NEK6, PAX7, DYRK4, MLN, KDM5B, LATS1, FTL, GALR2, DDIT3, PLN, RXFP2, ELANE, ARNT, SORBS1, TNNI3K, NR0B1, IFNG, SERPINB5, CTCF, GOLGA5, CYP26B1, COL3A1, NMRK2, CDK5, PTN, PLA2G2A, NFATC1, ITPKB, XRCC4, RASGEF1C, PLCZ1, UGT2B28, TERF2IP, F2RL1, UTS2R, SCGB1A1, ACYP2, CSTA, KCNQ2, MAP2K4, TFPI2, TRIM27, HIPK4, WNT5A, AVPR2, NRBP2, SETDB1, GGT7, MYH2, BMPR2, TTR, TAC3, MYBPC1, TACR3, GSTA3, ALDH1A3, MAPKAPK2, GALR3, CFHR1, MYH1, SERPINB2, EPHB3, GNRH1, CEBPB, AXL, NMS, MAGI3, NOS2, UBC, CCR8, TRIM63, F2R, FASTKD5, STK24, ARC, KCNH8, LIPE, CITED1, RPS6KA6, HSD17B12, STAR, RFX5, HTR1A, CXCL5, SPI1, UPK3A, KEL, GREM2, AVPR1B, GNAQ, HCRT, CCL20, MME, CSF3, NPR2, RGS7, ATM, PLA2G6, MLNR, CYP2C8, KRT20, ABL2, MAP3K14, PRMT8, TFAP2B, PTGFR, CTSD, NUAK1, PTGER1, LPL, BCL11A, SORBS2, OXTR, PROKR1, MEOX2, MEP1A, APOH, C4BPB, CDK2AP1, NTS, NEK3, TPM4, BBOX1, EPHX1, GCG, HMGCL, CTSG, GPRASP1, FHL2, CAMK2D, CP, EPHB4, APOBEC2, MYLK3, ADM, CYP4F11, MEF2C, PRP4K, GNG8, HMGCS2, ATXN2, ANXA1, ADCY1, CCL18, LIPA, SUMO2, CYP2D6, LEPR, CDK7, NMNAT2, RAC1, MYL4, DSC3, FGF20, UNC45B, CYP2J2, TAF1, GRPR, WNT4, CAMKK1, TANC1, E2F6, SERPINA6, OR2C3, ADAM10, NKX2-5, GRK5, CRLF2, ARAF, AHNAK, SCYL1, FASTKD4, DBH, GFAP, PIK3R4, KRT39, P2RY4, NTRK3, IRAK3, JAK2, EDN2, SSX2, DLG1, PTGER3, STK38L, DUSP2, NPY, SEMG1, F2RL3, BTC, PGR, CHEK2, KRT17, ID1, MKNK1, KRT81, TSPO, CDK9, RPS15A, NCOR1, RNASE8, CLK2, STK16, TNF, MGST2, STK25, SCD, MAGEB6, IFNA1, CRHR1, IL1A, GSTZ1, PDYN, KRT5, CD40, ADCYAP1, CALML3, SERPINA1, IAPP, EN2, CHRM1, GRK6, ENPP2, SMAD3, ADCY2, PTH2R, AMBP, SFRP4, GP6, CRYAA, TNFRSF17, SDR16C5, PRMT5, FOXA2, KRT6A, NTRK2, CXCL16, ABI2, GABRA4, GPRASP2, FGF3, CYP1A1, CRKL, RBP4, CMA1, MAP4, DUSP22, CDH10, BLVRA, IL7R, SYNM, ACYP1, GLYAT, GPX2, ODAM, PIP4K2C, FAAH, PTGS2, KLK2, NCOA2, DGAT1, FGFR2, THBD, EIF4A2, OPRL1, SAFB2, GALR1, C1QB, CUBN, GHRH, MYOCD, F13A1, PIM3, SLC28A1, OPRD1, CAMK2B, GHRL, PRKG1, WNT8B, MGLL, NXPH1, DEFB1, KNG1, PRKCH, PLB1, ID4, BCKDK, STK31, ACTB, SLCO1B3, PTAFR, MAPK14, ALDH1B1, PRKCQ, GSTM2, MGST3, FMO5, CMTM2, EXOC7, TNNI2, CYP26A1, CHD3, TTBK1, RPS6KL1, DRD4, CCL16, NR1H4, MYH7, PRKCI, IL2, CSNK1G1, FZD4, KLK13, STK32B, DCLK1, GPX4, FGL1, GTF2H1, TRMT11, TTF2, ALK, PROK1, APC, PIK3C3, CAMK2G, EXOSC10, MBL2, HP, GRN, EPB41L1, CX3CR1, CCK, TSHB, AK5, SORT1, ID3, TFF2, CSK, CPNE3, PTPRZ1, SOX10, IGF1R, ARMC6, PSMD4, CRK, NTSR1, STK4, KISS1, JUN, UBQLN4, ALDH1A2, CHGA, CNPY1, ALDH2, CCL13, SULT1E1, PLK3, S100A7, IGFBP1, CHP2, S100A4, FGF1, ADSL, FGFR4, CAPZA1, LACRT, GGT5, KPTN, PIM1, APOBEC3C, WNT3, CAPN1, MED12, STAT3, SLPI, CDK10, PDK2, TLR4, NRP1, PIK3CA, MAP3K3, MPO, EGFR, CASQ2, CTSE, DDR2, BMP5, PZP, DLAT, PLIN1, PSKH1, CCL7, CXCL11, WNT2, CALM2, TSSK2, ALOX15, C8B, NR4A1, DLL1, AGTR1, HSPA1A, UGT1A7, EIF4A3, CRY1, KCNG1, NRG1, SLC6A3, WNT10A, GNB5, CEL, TBX20, EIF2AK1, ADRB2, ACVR1B, TRADD, PIGR, GLP2R, GATA4, SERPINF1, PROK2, KRT1, MED22, SNRK, SLC27A6, PIP4K2B, WNT7A, GPX1, CAMKK2, OXER1, VAC14, ZYX, PROKR2, TRIB2, IL12A, SREBF1, DDX3Y, MB, MAP2K7, MYBPC2, FST, UGT1A8, ACVR2B, ALDH3A2, CYP2A13, SPP1, IRAK1, HAP1, CRYAB, GH1, FES, TRIM15, GPX6, UBE2J1, PTH, CAMK2A, AK1, MAPK7, OTUD7B, SAP130, IL5, GNAI2, MLX, EDNRA, KCNA4, RIPK3, HCAR2, FGB, CCL15, PNPLA3, UHMK1, PRKAA2, ELN, AADAC, ARHGAP20, RPS6KA3, FGF7, FMO2, MAP2K1, IQGAP1, RGS1, GSTK1, NCOA3, PLA2G1B, CD81, DYRK1B, CFTR, HAMP, NRBP1, PAX3, MYOC, GRB7, MASP1, IL18, FABP9, PYY, CALCR, MYB, CRHR2, NPFFR1, TCF4, DLGAP2, CDK2, MDM2, SSTR3, DEFB4A, MED27, MYOD1, BUB1, HES5, ANXA2, DGKI, EIF3E, ALDH3A1, TRIM28, SAP25, IGF2, MAP3K8, ZCCHC8, MED31, CCR1, SPAG7, BLK, SSX3, GRIN2A, VCAN, FIBP, IRS1, UGT2B17, GSTP1, PRMT7, ACVRL1, EGR1, GPX3, CCKAR, MAPT, PDGFRL, CCR10, VIPR2, RIOK3, TSPO2, AHSP, CKB, PPARG, KRT14, F10, ATP2B4, NEK10, NLGN1, ALDH3B2, PAK1, CXCL6, SUFU, BCHE, GPX7, MLKL, RIOK1, TTBK2, RELA, CSNK1D, METTL6, AURKAIP1, EGLN1, MYH13, WEE1, LCN2, NANOS1, SLCO1A2, MAEA, PDE3B, DYRK2, CD99L2, EDN3, JUND, WNT10B, CDKN1C, LRP2, PPP1R9B, FABP4, RXFP1, PKP1, UPB1, RNF122, CYSLTR1, NRG3, OTC, AVPR1A, TCF3, GRM7, GABRG3, PHOX2A, TAL1, YEATS4, LRP1, CAV3, CD36, GSTT2B, PNLIPRP3, PRDM10, CYP2B6, DRD3, GNGT1, CYP2S1, LCT, MAFK, STYK1, CHRM2, F2RL2, FHL1, MAPK8, F8, APLNR, PCSK1, SPOCK3, KCNH5, PRL, KCNH7, MAPK9, SMPX, LRSAM1, MED15, ISL1, PRKX, DES, CES1, AK7, EFNA3, ARRB1, POU1F1, TCAP, AHSG, UGT1A1, CYP3A5, NRXN3, MED19, MYOM2, NOS1, ETS1, NEK7, PINX1, MYOG, C3AR1
